Paper: PMC11645280 (part 1 of 3)
Gene lists read by software from the paper's tables and supplementary files (Rummagene). Names were converted to human gene symbols, whatever the organism studied; row order is not kept.

Column: 41591_2024_3354_MOESM9_ESM.xlsx-Malawi_Lung_DEGs_COVID_vs_LRTD-gene
Genes (2108): NSA2, TAF7, ADGRB3, BMP2K, MAPK4, ATP11A, SRP14, INSR, DAB1, SLC44A1, IL1R2, MERTK, S100A8, TRIM26, MXD1, USP37, TBC1D22A, SPTAN1, USP15, ENSA, GTF2B, ANO1, GOLGA4, RORA, C2CD2, NRCAM, R3HDM1, CLIC5, DYNC1I1, ATP8B1, PRKACB, KALRN, MLF1, FCN1, SPAG9, ADAMTS9, COL4A5, FRMD4B, PPARG, MGAT4A, RARB, CNTN5, PYHIN1, TENT4B, FAAH2, LIMCH1, PDE3A, SSH2, SRSF5, VSIR, CD302, HMGB1, ADIPOQ, HNRNPUL1, LRRN1, LCP1, ARHGEF12, FABP5, CCL3L1, FOXN3, PPCDC, SFTPB, SMCHD1, DNAI4, RNF19A, APOC1, FAT1, VKORC1L1, ADK, GPR171, CCT4, ABHD18, RNF150, CADPS, ZDHHC21, NPC2, NDUFAF6, NEDD4L, TAOK3, MS4A4E, IL1RAP, PIK3AP1, CHN1, PPP1R16B, MYOM3, DAPK1, FBXO34, CFAP77, SMURF1, SLC16A1, MAPT, MYH6, CEP83, PTPRZ1, PRKD1, COL6A1, ODC1, HSPA1B, AKAP6, EMILIN2, ATP6V0C, IL18R1, PKP4, RGL1, CSRP3, MFSD1, GUCY1A2, CPEB2, CFAP144, DOCK11, CD79A, PTPRT, KLF2, CXCR2, CALM2, SVIL, SERINC3, YES1, C1QB, NUDC, NFAT5, SDK1, HMCN1, VPS28, CYSTM1, ROBO2, COP1, SRSF3, IGF2R, GPX3, LINGO2, CFAP54, ID2, LRRC1, TPD52, SESN3, FER1L6, TNFRSF19, FRYL, DOCK8, DCC, SLC1A3, SPAG6, DLG2, NFKBIZ, CDON, TUT7, ARHGAP10, ZFYVE16, GADD45A, CHORDC1, ABCC1, ATP8A1, HLA-C, ARHGAP21, SSBP2, FHL1, FGF12, SCGB1A1, MALRD1, TRMT112, GLCCI1, ZNF609, PARD6G, IRF4, MYOF, LAMC1, NAPA, P3H2, TMA7, MAP2K1, CRADD, GRIA1, GRIK2, NIBAN1, CFAP43, TRIM2, AGPAT4, MTFR1, TPPP3, IL12RB2, GALNT17, SPP1, CREB5, EIF3G, PRKG1, ABLIM1, PRCP, CHSY3, MYO5A, RNGTT, SRPK2, FBXL14, PPP1R42, GALNT13, NWD1, CCNY, PTGS2, PLPP1, CD52, GPR65, SLC24A2, ADCY3, RIMS2, ARL5B, FMN1, MEF2C, PARD3, PDE8B, DCLK1, RAB11FIP1, NABP1, ACSL4, F3, PUM2, STX7, RIMS1, PPFIBP1, SLC43A2, ELF1, NFATC1, CFAP90, ARB2A, CETN2, HSP90AA1, ST6GALNAC5, GPNMB, TET2, CHD1, FBXL13, APOBEC3A, C6orf118, NPNT, CACNA1D, SOBP, SLC11A1, LRRK2, DNM3, MED13L, H4C3, CD48, HECW2, SAXO2, FOXO1, CEMIP, SP140, TPT1, CCDC30, ABHD17B, TTC17, S100A4, GRIP1, IQUB, ROR1, MAP2, TMEM233, MBD5, ARHGAP15, FBXL17, NUCLEOLIN, IQCH, KCNQ5, CADPS2, PDE10A, LHFPL2, TMCC3, PTGES3, UQCRB, TRERF1, STK17A, KIAA1217, CAPG, REL, PCNX1, CNTNAP2, YPEL5, SNAP25, CDK14, PBX4, DDIT4, S100A10, ICOS, STK39, PSAT1, CHST15, MPZL3, NEK10, ADIRF, CPM, PDE4A, BASP1, GRIA3, DMD, BIRC6, MEIS2, NOP58, SNX8, CELF2, RIF1, BCAS1, AP1G1, PILRA, P4HA1, GDA, SYT1, COX6B1, PDE7B, MBOAT7, FUS, NR4A1, RABGEF1, NBEA, RFX3, P2RX1, MRPL18, ITPR2, CADM2, TNF, SLF1, ITGA4, RASEF, SPATA17, ESRRG, IL7R, POSTN, CDC42EP3, EFCAB11, ODAD2, ARAP2, SERPINB9, WDR47, TNFRSF1B, LAMP1, SLC25A5, CAMK2A, SH2D4A, MAPRE1, PDE7A, AHR, RAB7A, AGBL1, KLF4, IFT81, FAM107B, AHSA1, BNIP3L, TENM4, NKAIN2, PAM, MSRA, FYN, YWHAZ, SFMBT2, C1QA, TECPR2, TMEM163, APCDD1, PTPRK, ATP2C1, ZC3HAV1, PBX1, ZNF331, C5AR1, SERPINI2, S100A14, ARIH1, COPA, CAST, HIF1A, ANO2, LAPTM5, IQGAP1, SDCBP, TNFAIP3, EPHA3, SRGAP1, RGCC, CNTN1, ATRNL1, PKHD1L1, CAPS, SERPINB1, CD81, LRBA, ATP8A2, SLC25A33, ATRX, DNAH11, SORBS2, KRT19, VEPH1, EDNRA, GNAS, ITM2B, HLA-DPA1, GALNT7, LNPEP, SMYD3, PCDH7, DPF3, CD164, GALNT18, B3GNT5, CTNNB1, FOXP2, GATA2, DDX5, CD44, PPIL6, DDX17, EBF2, SH3RF3, CCSER1, COL5A2, ERN1, EIF2AK3, TAGLN2, TXN, TCP1, TOX2, GNG7, HNRNPC, EVI2B, FAM110B, MYO18B, EZR, ELOVL7, ZBTB20, IFT38, CFDP1, MED12L, CYBA, TACC2, XPO6, PRMT9, STAT3, UGP2, LY9, GRM7, SLCO2B1, PLEKHS1, MT1X, ATG5, SERPINB13, SPATA6L, LDLRAD4, TTC28, PDE3B, ATP5MG, GPD1, SLC7A5, TMEM135, DNAH5, RTN3, JARID2, H1-10, DGKB, PLIN2, SPAG17, SEL1L3, CYCS, NCALD, CACNB2, SRPK1, SUSD6, EPAS1, HSF1, PITPNC1, GRK5, DOK2, FTO, DUSP10, EEF1A1, EPHB1, TMEM245, PLA2G5, ZFAND3, MACC1, PEBP4, MDFIC, FBXW7, BCAT1, ZNF483, PGM2L1, FGF13, CCR7, CDH19, NKTR, PDE8A, GPR183, OAZ1, CSF2RA, CHL1, MAN1A1, C19orf33, NRG3, KYNU, EPS8, ABCA3, TRIM5, LTBP1, MAT2A, SLBP, GPR39, SAP18, CFL1, TMEM123, GRM1, RTN2, CSGALNACT1, HSPA8, HLA-B, ARHGAP18, CPA3, CRYBG1, IGFBP5, COL3A1, HLA-DRB1, TGFBI, ACVR1B, VSIG4, MS4A4A, DPYSL3, YTHDC1, RELB, ADAMTS19, RILPL2, TGFBR3, MYO9B, DPYD, MAP1LC3B, KIAA2012, GULP1, CREB3L2, STEAP4, DST, PRKAR2A, PDHX, POLR2A, JMJD1C, CALD1, PLEKHG2, ANOS1, COBL, CLIP4, GNG2, TXNDC11, IFI30, LYZ, KRT5, DNAH12, SLC44A5, CXCL8, GPC6, EMP2, TFRC, TLR2, AK9, SPEF2, MYOCD, MS4A8, S100A12, DZIP3, FRMD4A, EDF1, ANKS1B, ANKRD36C, CYBB, NECAB1, RGS22, TUBA1A, GALNTL6, TMEM63B, RBFOX1, TTC21B, FOSL2, HSPD1, LPP, COLEC12, LIMK2, NME2, NFIB, HPGDS, LMO7, ESYT2, CPD, ADIPOR2, ALDH1A2, KCNC2, VAV3, STAT5B, LYVE1, PHF20L1, IER2, MAPK10, ADAM10, ROBO1, SKAP2, PSTPIP2, EIF5, NRP1, APOD, ATG7, PPP1R2, EDA, ARPC1B, CACNA2D1, ALCAM, STAT6, NUP98, GABRB3, AQP9, CTSD, ASH1L, STK38L, AGFG1, ANKRD44, EIF3K, UBL5, NDEL1, ECT2L, FYB2, NAMPT, SPAG1, LRRTM3, HSPA4, DNAH3, LRGUK, CBLB, DSTN, ZNF267, KAT2B, TRAPPC9, S100A6, FOXP1, RASAL2, SLC12A2, DCDC1, RACK1, RALYL, PNRC1, ENKUR, KIAA1549L, IRF1, SLC26A3, ISG20, EPHA6, NEU1, GPR132, TPSAB1, PDGFC, GABARAP, HELB, DOCK10, CNTN3, HECW1, CAMK1D, MET, NEK5, COL4A6, ABHD5, ODAD4, SLIT3, TOX3, IER5, MVB12B, RCSD1, FAR2, FGFR2, AFF4, ITGA6, GTPBP1, ARHGDIB, XPO1, TOMM7, RANBP2, SYF2, STXBP5L, ELN, NBEAL1, GRIA4, RAPGEF2, HOPX, ERGIC1, CCNI, H3-3A, EEF1G, SEMA3A, VPS8, SYNPO2, SYNE2, SEC14L1, CIMIP1, CARMIL1, SOX4, NRXN3, EML6, ENO1, ATP13A3, CPNE5, PLXDC2, ELF2, PARP8, CLK1, CYP24A1, C1orf162, SESTD1, YBX3, RYBP, EIF4A1, TRA2A, CCDC97, NHSL1, CFAP206, CMSS1, TXNRD1, CEBPB, CFAP96, ST3GAL6, PARD3B, SPOCK3, ANKRD33B, RUNX1, MSMB, RBM6, PNN, SLC16A10, ACP5, HCN1, LRRC7, THRB, SAMD12, CASK, GLT1D1, CYRIB, SULF1, JUNB, WDR70, IFITM2, CADM1, SFTPC, KMT2E, SEMA5A, SPATA13, CST7, S100A2, ATXN1, SKP1, CDIN1, COXFA4, ABHD3, CD247, ROS1, CTNND2, NHS, CFAP20DC, WDR27, AGR2, WTAP, HNRNPA2B1, CBLN2, USP25, PSEN1, UBE2H, SPTBN1, ASIC2, CCDC81, ANPEP, MPP7, CD37, FAM53C, PTPN12, PDIA3, KIAA0319, UBR5, LIMA1, LDB2, MYH7, KLF12, DOCK5, RBM25, CST3, HIPK2, TEAD1, FRMPD2, TMTC1, CRIP1, ERRFI1, CNTN4, CD83, CELF1, USP6NL, NTN1, BICDL1, BMPR1B, BMP6, DENND4A, IFRD1, AGBL4, PRKCH, MUC4, NAT1, CNTNAP5, PROM1, ROMO1, ADGB, SNX25, ERO1B, RNASEK, EGLN1, PAX9, HSPB1, COX5B, DGKD, KANK1, MAGI2, ZFP36L2, CCDC80, LUM, GRID1, SNED1, XKR6, NID1, SNTG2, KCNMB2, RUBCNL, PCSK5, HECA, DDX21, TRIB1, CAVIN2, CTTN, KRT14, ELMO1, STAT4, NEBL, TRIP12, SET, AKT3, WHRN, PTPN22, RREB1, JCHAIN, VWA3B, PDK4, MCTP2, CLDN5, CFAP58, BRINP3, MGAT5, ARHGAP31, TNR, TACSTD2, PDLIM5, B4GALT5, ASAH1, RIPOR2, LRMDA, TSPYL2, SUCLG2, ANKRD11, ZFAND6, UQCRH, SMAP2, SLC5A3, SOD1, EMP3, MAML2, TBC1D4, SCD, GRID2, ATP11B, LEKR1, DNAI1, STIP1, EIF4G3, OLFM3, MCTP1, DGKI, DLG1, COL4A1, CFAP251, TRIO, ARHGAP24, NFKBID, BNC2, ELL2, SLC25A37, KHDRBS3, FSTL1, CALCRL, GSTP1, FKBP5, DIAPH2, PTPRD, MECOM, CEP128, TRAK1, SKIL, PDZRN3, LUC7L3, STK33, FAM133B, HSPE1, LAMA4, DNAJA1, KIF27, KCNJ3, KCNMA1, RSRC2, ITGB6, PPP2R2B, ACACB, ACTB, CEMIP2, EMB, PFDN5, ZEB1, GPX2, TTC19, FCGR3A, HHIP, PSD3, BRAF, MTUS1, VPS13B, OPCML, CCDC144A, GPRIN3, STMN1, ADCY2, NLGN1, PDK1, SAMD4A, IRS1, HERC4, HLA-DQA1, GALNT2, FHIT, NFIL3, FOXO3, VTI1A, SULT1E1, LYN, NFE2L2, COX7C, AREG, DMXL2, SLC11A2, ST13, PCNX4, DISP1, METRNL, SH3GL2, SLC45A4, PRDX1, USP24, EPCAM, KCNIP4, NCF1, C8orf34, PHC3, TEX14, TTC7B, LCP2, LYPD6B, CMIP, BACH2, CTSZ, MLLT3, CPQ, TMCC1, IPMK, DENND5A, CACNA1E, PIK3R1, PHYH, TMEM232, CFAP70, SVIP, MMP16, CTNNBL1, PBXIP1, MAGI3, N4BP2L2, HSPA1A, ZNF429, ADGRE2, CD47, MAP3K5, KLRB1, ST6GAL1, ASB18, FCGR2A, ATP5F1E, LRP1B, TNFRSF10B, TPSB2, PHLDB2, SRGN, RAB31, FMN2, GRM5, LMO3, PECAM1, CACNA2D3, NALF1, ADGRG3, G0S2, MID1, PCSK6, TAFA1, DUSP2, CSTA, ARMC2, MBNL1, IER3, OGT, CLSTN2, FILIP1L, CPED1, CLDN18, SCLT1, RBM3, EFCAB6, TANC2, ITGAX, MBP, DNAH6, PPFIA1, RGS7, FBXL7, DENND1A, C1orf87, EBF1, AZIN1, TGFBR2, C7, UBA52, RNF125, HIBCH, GPCPD1, LPAR1, RNF24, ABCA1, PPP1R10, GAB2, GSN, WDR49, MKLN1, STK17B, TMEM132D, TTN, SLC16A7, PLCG2, A2M, PAG1, NCKAP5, JUND, XPR1, IL6R, PTPRC, CDK6, TMEM40, PLEK, SEPTIN6, KAZN, NAV2, STRBP, COL4A2, ZFAND5, KCTD1, UTRN, GTF2I, NIN, CD70, NOVA1, NCF2, USP34, DLC1, ATP5MC2, NDUFB4, PTPRG, MAOA, ITGB3, FHAD1, MRPL21, SAT1, GRN, BORCS5, TBL1X, FOS, FGG, ABCA8, CCDC148, C10orf67, NPAS3, ALDH3A1, ITGA1, FOCAD, IL1RAPL1, PFKFB3, TFPI, FARS2, SNAP91, OSBPL9, CAV1, LCOR, DZIP1L, CD38, AK5, RUNX3, IMMP2L, GALM, CDH18, DIAPH1, RBM20, MRC1, LAMA2, HMGN3, MAST4, TAFA2, KLF5, HS3ST1, LEF1, EGFR, OST4, SELENOK, PSME1, STARD13, ZBTB16, SLC34A2, ERBB4, KCTD16, SRSF7, SLIT2, BCL11A, RNF145, F13A1, PLCH1, HERC1, WASHC4, DENND3, EIF2AK4, CACHD1, SLC4A7, CTNNA1, JOSD1, PTPRM, PRKCA, SORBS1, ARL4C, NR4A3, DSCAM, PPP2R1B, LPL, CCN5, MYL6, STX5, IL10, SLFN12L, FPR3, CACNB4, LGALS1, ABCA13, LIN7A, ERO1A, PIGR, SOX5, RHOH, RTN4, ELOVL5, TTC6, ZNF608, RGS1, PIK3CB, GAB1, SYK, ATP9A, HNRNPA1, MYLIP, CCL20, TPM3, CROCC2, MAMDC2, POMP, ARHGAP32, OSBPL8, IKZF2, TOX, CLIC1, CFAP53, KLF7, TLE1, SERF2, HSP90AB1, SLC19A3, ANKRD17, ADGRE5, TSPAN1, SPAG16, OSBPL1A, TBL1XR1, ASPM, TTC39C, GPBP1, GRIN2B, PIK3R5, MAP3K8, COX6C, ANKRD28, STXBP5, PCBP1, OXSR1, KCNT2, SNTN, XBP1, KCND2, SLC9A9, DNAJB1, GAPDH, FXYD3, MYL12A, PHKB, RGS2, GAS7, EGLN3, TSC22D3, CERS6, MEF2A, CSF3R, MDM4, DNAJB4, ETF1, CUX1, ABCC9, GLIS3, H3-3B, EPB41L4A, ANKHD1, UNC13B, PROK2, FTH1, PPP3CA, PLEKHG7, SCN8A, SNX9, IGF1R, BAZ2B, ADGRL2, CD55, UBASH3B, TBC1D8, EFNA5, RASGEF1B, TMEM231, KMT2C, ATP2B4, EYA4, ERC1, ZNF10, CD300E, BBS9, AUTS2, ANK2, KLHL32, GABBR2, ZNF385B, LDLR, DNAI3, SYAP1, FMNL2, CRY1, INPP4B, CDH12, RRBP1, SPARC, GRIA2, NR4A2, CD3D, SLC4A4, NTRK3, FAT3, FOSB, CCDC91, NAV3, AMPH, SGIP1, NDRG1, TMTC2, ANKRD1, KIAA0825, PREX1, WFDC2, RAB11A, LRRIQ1, PHF20, PACRG, ARHGAP26, ACSL3, NBAS, PHF21A, WLS, CPE, MAML3, PPP6R3, SKI, GLI3, IVNS1ABP, PLCB1, ITGA2B, GNAL, SH3BGRL3, PPIA, SENP7, MX2, RARRES1, IKZF1, KDM6B, FGD4, DYNC2H1, WSB1, CTSC, ZSWIM6, REV3L, LAMB3, SUMF1, GSPT1, AKAP13, MCU, ARHGAP42, COX7A2, CREM, CSNK1D, DENND1B, FABP4, ARPP21, DNAJA4, EVL, ZNF638, MACF1, CFAP47, ACACA, MBNL2, TDP2, BCL2A1, CIRBP, ARHGEF7, HOOK1, FAU, STK38, CEBPD, MECP2, ZFP36L1, LMNA, BMERB1, SLC25A6, ULK4, FAF1, CABCOCO1, PRKCB, FANK1, RNF213, EEF1B2, TCF12, TBXAS1, AQP3, SORL1, DNAH9, COX4I1, PALMD, TENT5C, BCL2, LGALS3, EHF, SPOCK1, GRB10, GNA13, TSC22D1, GOLGB1, CSMD2, HLA-A, TSHZ2, NELL1, USPL1, UNC79, PATJ, ERC2, TRAM1, FGF14, VWA8, NDST3, TMEM71, IQGAP2, SP100, CDH10, GNGT1, DNAAF1, PGM5, LRRFIP1, LIMS1, PRKCE, ZDHHC20, GHR, MYPN, TPM4, TTC29, SNRPD2, FPR1, FCHSD2, UBE2S, CITED2, KHDRBS2, MAGI1, PPM1H, RBM47, LUZP1, USP53, APP, ADGRV1, MALT1, ARID1B, SPRED1, CDKAL1, FUT8, ZMYM2, PCCA, PLEKHA5, ZFP36, EIF1AX, MYCBP2, CCND3, SRGAP3, KRT15, GDAP1, WWOX, HS6ST3, FCHO2, FRAS1, THBS1, ABHD2, GK, EFHC1, UBAP1, CSMD1, PCDH9, TNFAIP8, SCN1A, MRPL1, CCNH, CD14, SPIDR, CYRIA, CDH26, RAB1A, STX11, ITPRIP, EXOC4, COL8A1, MNDA, SCEL, RERE, FAM227A, CAVIN3, DYNC1H1, AMPD3, CDH1, COL1A1, PPFIA2, WARS1, CA10, DGKH, NFKB1, PNPLA8, ATP8B4, MYO1B, WDFY3, COXFA4L3, SH3BGRL2, CCDC190, PRR16, APLP2, ADARB2, RICTOR, WWTR1, FTL, CCNYL1, UPK3BL1, CLXN, MLLT10, UNC5D, DTHD1, PI3, TBC1D14, VSNL1, CFAP299, TIMP3, ACSL5, DNAH10, EDN1, PDE5A, THEMIS, DYNLL1, SSPN, HERPUD1, PTPRJ, CD36, APBB2, GPM6A, CAPS2, GRHL2, SERPINE1, NTM, DDX24, VPS37B, PAN3, DPYSL2, AFF1, GADD45B, ZMAT4, CYP2F1, FXYD5, ST8SIA1, AFF3, TEX9, HLA-DQB1, SELENOP, SERPINE2, STK4, ACTG1, SYT16, CAP2, CSF1, CTSS, MAP7, B2M, CDKN2D, PTPRE, SQSTM1, CACNA1B, NEDD9, IFNG, MICAL2, LRFN5, NELL2, PRSS12, FNDC3A, TM4SF1, EPHA4, TCF4, CIRSR, UTY, DUSP1, ANXA5, ANGPTL4, PAIP2, HMGN1, CEP70, H1-3, SARAF, PSME4, CFAP61, WDPCP, LAMA3, MAPK8, CHMP1B, SOD2, MDGA2, DPP10, IL32, PPP3CC, EYA2, ENPEP, PRSS23, PAK1, CHD2, KIF5C, CELF4, USP36, ZNF407, ADGRL3, MYT1L, C9orf72, TSPO, PTEN, TUBB4B, MCC, TMSB10, TRAF1, EIF4A3, TPI1, SELENOM, SNX3, RBMS1, CAPN13, TRMT9B, CERT1, RHEX, CCDC146, PDE4B, RBPJ, TULP2, MMRN1, TUBA4A, TMEM184C, CCL5, LRRTM4, SLA2, SUSD1, VCAN, SYN3, BCAS3, SPATA18, MARK3, INSYN2B, PCNX2, ETV6, FNIP1, MIF, PMAIP1, KIF6, DNAJB6, ADGRF1, USP9Y, RABGAP1L, DAZAP2, HK2, PPP1CB, CD163, ETS1, LVRN, ERCC1, EPB41L3, IL1R1, ITSN1, TANC1, RCOR1, ANKH, CD226, TENT5A, SCN2A, ARSG, CDH13, SDC2, CAMK2D, PPIF, CDC14B, CPEB4, MORF4L2, STIM2, HPCAL1, ARL15, NDUFB1, ADD3, MEIS1, TAF4B, PIK3R3, MYO5B, FRMPD4, SIPA1L1, PCLO, MOB3B, TXK, SMAD3, ECE1, TGFB1, IQCJ-SCHIP1, HSPA5, TMEM132B, COMMD6, RGS18, FCER1G, NASP, SKAP1, PHACTR1, GIGYF2, PDE1C, MKI67, MAP3K2, TRIM9, CIDEA, SLC15A4, NCAM1, SLC9A8, SYTL2, LMCD1, DHX34, PID1, ANKUB1, BTF3, SDC4, N4BP1, KLRD1, ATP1B3, KLF6, PTK2, VGLL3, PACSIN2, ADAM19, ST6GALNAC3, LDHA, DOCK3, HLA-DPB1, PRKDC, IFITM3, RMND5A, FGGY, HSPH1, PRKAR2B, RASSF6, STXBP6, KCNJ15, STOX2, TXNIP, MGST1, TCF25, RBMS3, CLU, ABCA10, GMDS, ARHGAP25, EIF2S2, ASCC3, LRIG3, TYROBP, NCAM2, FNDC3B, SIK2, DRC8, LDLRAD3, CCL18, ZFAND2A, MIPEP, TMEM108, PICALM, HLA-E, ABRACL, IL2RA, TSGA10, CD2, ERBIN, HYDIN, DOCK4, LRIF1, DUSP4, NEGR1, ICAM1, RERG, CTNNA3, YAP1, SEMA4A, CCDC60, MAFB, PER1, HLA-DRA, CCL3, KATNBL1, ALOX5AP, AK8, PTPRN2, TENM2, MSI2, CYFIP2, TOGARAM2, RHOA, LATS2, JUN, DCN, USP9X, VCL, CLASP2, PLIN4, DMBT1, DHRS9, RBL2, PELI2, CTSB, PTPN14, DOCK9, PIP4K2A, CD69, CDH11, CEP170, TOP1, KLHL24, EIF1, CALM1, LGMN, HILPDA, DLGAP2, ADAMTS12, NOX4, SYNE1, RALGAPA1, PLIN1, EEF1D, ILRUN, HINT1, CCDC141, PLEKHG1, PRNP, RFX2, QTMAN, RAPGEF1, PLAUR, RHBDD2, EGR1, COL1A2, RLF, CYP1B1, CGAS, EPC1, VPS13D, CCL4L2, ERICH3, CDC42SE2, MYADM, YBX1, CD74, YTHDF3, LRRC4C, GOLM1, EFHC2, PTPRO, H2AC6, MUC16, ENAH, ZFY, WIF1, PSAP, NFIA, PPP1R15A, PPM1E, SLA, IL6ST, HMOX1, SND1, CLHC1, PAPSS2, BTG1, AMOTL1, MSN, ACSL1, CDH9, NRG4, ODF2L, CSTB, PPP2R2C, RALGAPA2, LRIG1, SOCS1, SH3RF1, LITAF, XIRP2, SANBR, NTRK2, CRIM1, CSMD3, VMP1, BTD, DLGAP1, ARNT2, RNF103, PRKAG2, LIPA, TAGAP, DPP6, DISC1, KCNH1, SOX6, DEPP1, CLIC6, CFAP44, SIK3, TBC1D15, ARMC3, MRTFB, ZNF440, HOMER1, SNX13, AIF1, MAP3K1, EXT1, HELZ, STK10, C1QC, LAMC2, CACNA1C, SPARCL1, FCGR3B, GPC5, MTUS2, RYR3, CD63, MAP4K4, TREM1, CDH2, GBE1, ATF3, BIRC3, SYN2, ARID5B, ENTREP1, PFN1, DLEU7, UBE2B, SULF2, MSR1, ADAM23, IRS2, SLC49A4, ASAP1, ZEB2, ITGB1, DNAAF11, MACROD2, TUBA1B, FBXO11, EPS15, BATF, HIVEP2, DNAI7, LMNTD1, KCNH7, TSC22D2, RBM24, BAG3, MARCKS, GRAMD2B, SYTL3, UBE2R2, PLCB4, PKP2, AEBP1, DOCK2, ANXA1, NRXN1, JMY, UBC, SNTG1, RAD51B, VIM, RNF13, ANKMY1, ARHGAP6, EYA1, SLC4A10, SKIC8, CLDN1, RB1CC1, INPP5A, SPATA6, TBC1D5, CDC42BPA, FAM13A, PHIP, CFTR, NOCT, SDCCAG8, DDX3X, ZNF804A, LSAMP, TRA2B, BCL2L11, HSPA4L, PLXNC1, RHOB, CD7, BLK, RIPK2, SLC10A7, SLC2A13, FLRT2, SPATS2L, GNAQ, FNIP2, CFAP221, INTS6, BCAS2, SAMSN1, TRPS1, VPS13C, FRY, CMTM6, RASA2, S100A11, PTGER4, MAP1B, SFTPA2, TMSB4X, CLASP1, BTG2, NLGN4Y, KCNQ3, FCAR, CHST9, CACYBP, LARGE1, CYTIP, CCL4, PNISR, SEZ6L, NACA, MCL1, TIMP1, AGAP1, KDM4C, PTMA, ZBBX, STRN3, RESF1, CXCR4, UBB, CSPP1, ARG2, TMEM100, KRT6A, ZCCHC7, ARHGAP17, OLR1, ANK3, PDE4D, MS4A1, GRIN2A, NOP53, RNF149, PEX5L, CDK17, ARHGEF26, ANXA2, TKT, ATP13A4, DNAH7, RBPMS, ARPC3, PPM1L, CASQ2, KRT7, TANK, EXOC6B, GPAT3, CEP85L, APOE, TPST1, CCDC170, KATNAL1, MAP3K19, TRIR, FN1, COTL1, AGTPBP1, SLC9C2, KCNJ6, FUT9, GATAD2B, CD68, SNCA, BRI3, ATM, TNFRSF21, PHLPP1, ST3GAL1, BAZ1A, DIP2C, PABPC1, GCH1, PELI1, GLUL, TP53INP1, NPM1, IQSEC1, PITPNA, ADAM28, MYOM1, TBC1D2, CDHR3, ANKFN1, CTSL, ATP2B1, RBM26, MAPRE2, EREG, UST, FAM177A1, DYNLT5, PLCXD1, EXPH5, SERPINH1, LGR4, BRWD1, KRT17, CTNNA2, EEF2, PDE1A, YME1L1, PRKX, HSPA6, SLC8A1, CNKSR2, SLC2A3, RYR2, TSPAN19, SLC35F1, GABRB1, NFKBIA, NAALADL2, NEK11, COL12A1
